Paper: PMC8176687
Source: Rummagene, which extracts columns of genes from supplementary tables. Genes are given as human symbols even where the study used another organism, and not in the table's order.

Column: 12864_2021_7667_MOESM2_ESM.docx-0-Unnamed_4
Caption: Fig. 2a-e. The 20 most highly expressed genes in each tissue are reported in **Supplementary Table 1**  Additional file 2
Genes (74): ACTB ACTG1 ADCY1 AFP AHNAK AHSG ALB AMBP APOA2 APOB AUTS2 CA3 CALM1 CAPN6 COL1A1 COL3A1 COL4A1 COL6A3 CTNNA3 DLG2 DMD DPYSL2 DPYSL3 EEF1A1 EEF1A2 EEF2 FETUB FGA FGB FGG FN1 GC GPC3 HSP90AB1 IGF2 ITIH2 ITIH3 KIF21B MACF1 MAP1B MAP2 MAPT MYBPC1 MYH3 NCKAP5 NEB NFIA NFIB NPC2 NRK PCDH7 PEG10 PEG3 POSTN RBMS3 RORA RPL4 RPS2 RPSA SERPINA1 SPARC SPTAN1 SPTBN1 SRRM2 STMN1 STMN2 SULT1E1 TMSB10 TTN TUBA1A TUBB TUBB3 WWC2 YWHAG

Column: 12864_2021_7667_MOESM2_ESM.docx-1-Symbol
Caption: Fig. 2a-e. The 20 most highly expressed genes in each tissue are reported in **Supplementary Table 1**  Additional file 2
Genes (75): ABHD6 AKR7A3 AOX1 ARPIN ASB14 ASB4 ATPAF2 CALM2 CDC40 CHDH CLHC1 COMMD6 CYB5R4 CYP2J2 ERMP1 EXOSC1 GBP2 GBP5 GDPD4 GHDC GMPS GNB1L GRTP1 GSDMB HARS2 HSD11B1L HTR3E ICAM2 IFITM3 KIAA1191 LRRCC1 MTHFD1 MTIF2 NARS1 NHERF4 NOL8 NOL9 PARG PCBD2 PER3 PHKG1 PIGP PM20D2 PNRC2 PPP1R36 PWWP3A RAD50 RBP1 RDH13 RPP14 RRAGA SDCCAG8 SDR42E1 SEC24A SLC25A20 SNURF STX11 SYT2 THAP12 TIMELESS TMEM35B TMEM39B TMEM41A TMPRSS9 TTC3 TTC9C TXN2 TXNRD2 TYW2 VIPAS39 WDR27 ZC2HC1B ZNF226 ZNF415 ZRANB1
